Paper: PMC9205408
Gene lists read by software from the paper's tables and supplementary files (Rummagene). Names were converted to human gene symbols, whatever the organism studied; row order is not kept.

Column: Table_2.xlsx-Table_S2_1-Unnamed_1
Caption: analysis software in Excel format, prior to further analysis (given in Supplementary Information S1, **Table S1.2**)  Table S2.1 Random Forest modelling analysis for classification of Active TB and PTB from all combined control groups Table S2.2 Single biomarker ROC curve analyses across all pairwise group combinations Table S2.3 5- and 3-biomarker panel ROC curve analyses across control and active TB disease groups. Table S2.4 5- and 3-biomarker panel ROC curve analyses across control and active TB disease groups and performance according to WHO triage test performance characteristics, plus positive and negative predictive values S2.5 5- and 3-biomarker panel ROC curve analyses across control and active TB disease groups and performance according to WHO confirmatory test performance characteristics, plus positive and negative predictive values  Click here for additional data file
Genes (5): IFIT3 GBP1 SAMD9L IFITM3 CALCOCO2

Column: Table_2.xlsx-Table_S2_2-Biomarker; Table_1.xlsx-Table_S1_3-UK-CNTRL; Table_1.xlsx-Table_S1_4-P-CNTRL; Table_1.xlsx-Table_S1_5-A-CNTRL; Table_1.xlsx-Table_S1_6-A-EPTB; and 13 more
Genes (9): CD52 CALCOCO2 IFIT3 SAMD9L SNX10 GBP1 IFITM3 VMP1 CD274

Column: Table_1.xlsx-Table_S1_14-UK-CNTRL
Caption: All patient and control sample details are given in detail in Supplementary Information S1, **Table S1.1**  Table S1.1. Details of Patient and Control Samples Table S1.2 Summary of normalised ELISA data for all samples included in the study Table S1.3 Summary statistics for al ELISA data from the UK-CNTRL group Table S1.4 Summary statistics for al ELISA data from the P-CNTRL group Table S1.5 Summary statistics for al ELISA data from the A-CNTRL group Table S1.6 Summary statistics for al ELISA data from the A-EPTB group Table S1.7 Summary statistics for al ELISA data from the UK-CNTRL group Table S1.8 Summary statistics for al ELISA data from the LTBI group Table S1.9 Summary statistics for al ELISA data from the PTB group Table S1.10 Summary of the mean, median and standard deviation biomarker expression values across all groups Table S1.11 Summary of the biomarker expression paired t-test p-values across all groups Summary statistics for al ELISA data from the PTB group Table S1.12 Summary of the average, fold-change and p-values for biomarker expression for the P-CNTRL, LTBI_PR and LTBI_NPR groups Table S1.13 Correlation of biomarker target expression with QFT-GIT, T.SPOT and TST positivity in the combined LTBI group. Table S1.14 Summary statistics for biomarker expression correlation matrices across all biomarkers and groups  Click here for additional data file
Genes (6): CD274 VMP1 IFITM3 IFIT3 SNX10 CD52
